Paper: PMC3031181
Gene lists read by software from the paper's tables and supplementary files (Rummagene). Names were converted to human gene symbols, whatever the organism studied; row order is not kept.

Column: v1.xml-TABLE_1-Mutated_Predisposing_Gene
Genes (8): CCBE1 FLT4 FOXC2 IKBKG RASA1 SMAD4 SOX18 TEK
